Source: Rummagene, which extracts columns of genes from supplementary tables. Genes are given as human symbols even where the study used another organism, and not in the table's order.

Genes (372): COPE, GABRP, SQSTM1, IMPDH2, ITGB5, TRIM29, FH, CFC1, FEN1, KPNB1, NPM1, SCGB2A2, SPINT2, PGAM1, NDUFA7, SET, SDF4, CYCS, SLC25A6, RPL6, PPDPF, CYB561, KRT81, RPS5, LDHB, TUBA1C, PSMB4, MRPL41, RBBP6, ZCCHC7, H1-10, CAPG, DLL3, PSMC4, RPL13A, SEMA4B, FKBP4, SACK1A, EIF5A, SLC25A3, RPS16, NDUFB5, TAGLN2, ATP6V0E1, TRPS1, TMED9, SRP19, YWHAZ, PA2G4, RPL5, HMGN2, CCT6A, PHB2, ID4, PSRC1, CREB3L1, PCBP2, TRIM28, GNB3, RPL7A, SFRP2, CAPN3, RPL17, PPP1CA, GATA3, RPL23A, STARD7, TMEM64, SCRIB, ZNF92, OAS3, CHAF1A, RPS2, AGR3, DYNC2I2, PSMA4, CDKN1A, CA12, EEF1B2, TUBB, EDEM2, EIF5B, HNRNPC, AARS1, ZNF750, ARPC2, MLANA, RAN, RPLP0, DUSP4, SDHD, EIF3E, CALR, EIF3H, CYC1, RPS17, PABPC1, EEF1G, RPS3, DHRS2, HMGA1, RPL12, MAL2, EEF1A2, AKT1, OARD1, UPP1, EDC3, FDPS, NUP188, KRT6B, GRINA, POSTN, PSMD2, ANO1, NRM, MYBL2, TPI1, ISY1-RAB43, EIF3D, KRT17, GAPDH, ITGA3, JUP, BOP1, KRT15, AKR1C1, SCP2, HAUS4, TRIAP1, COPS5, ALDH3B2, IRAK1, HIGD1A, SOX8, S100A16, TCIM, ADAR, DSG2, RPL4, CAD, YKT6, SCUBE2, FCGRT, CLCA2, QSOX1, PSMD13, ATAD3A, AKR1C2, ASCL1, PSMC3, FOXRED2, RPL9, PDLIM4, EIF3K, RPL10A, RPL10, UPK3B, CENPB, HLA-DRA, ENO1, RPS19, LAMB3, PKM, ATG4D, RABAC1, EEF1D, RAC1, CFL1, ANAPC13, PPIA, ATP5F1B, CHGA, CEACAM6, LAS1L, ATP5PB, EIF3C, TUFM, DKC1, CPA3, PMEL, INS-IGF2, TIMM17A, BCL3, ASS1, MMADHC, RUVBL2, RANGAP1, CCT3, RPL21, MAGED1, PRRC2C, PRPF6, TUBA1B, TXNDC9, AIPL1, ATIC, MGLL, CRIPT, RPS10, MYCN, ESR1, ZNF689, RPL7, STMP1, MTHFD2, MCM2, MDH2, EIF3B, BYSL, HNRNPUL1, HSP90AB1, SLC7A5, PCLAF, SOX10, DDX21, CCNB1, IGFBP2, GBP6, PIH1D1, FTL, CFI, ACTG1, TLN1, TXNDC5, COLEC11, UBE2V2, ECHS1, STK25, KRT16, PFN1, ALDH3B1, FBL, KRT19, PSAP, POLD2, SREBF2, KLF2, FAM20C, BMPR1B, ATF4, HDGF, TRIB3, RSL1D1, SF3B2, ANXA2, SCGN, GNB2, DUSP9, SLC46A3, LRRC59, PRRC2A, TMPRSS4, PGD, PHB1, MGAT4B, MYL5, EEF1A1, RPL3, SSBP1, JAG1, FTH1, PUF60, RPS6, RPS4X, BCL2L1, PRPF31, AGR2, PRELID1, GFRA1, YBX1, MLEC, CDK4, PTMA, LGALS3BP, TCOF1, PSMC3IP, SFN, RFC2, CPNE5, IRAG2, NOP53, SERBP1, KRT7, DPM1, BCAN, TTC7A, DDX1, EIF6, TRIOBP, EIF2AK1, TIMP1, ALDOA, YJU2B, NUDC, SPDEF, TCL1A, EIF3I, RSL24D1, PGR, KRT8, KRT6A, C11orf58, CTSD, TENT4B, RPSA2, CNIH1, LGALS3, SF3B4, CAPNS1, RPL13, KRT14, ARPC1B, EIF4G1, KRT13, KRT5, EIF4H, CRABP2, RPL38, FGF14, SCD, SHD, CTNNBL1, CLIC1, SERPINA6, SLC39A6, MAP3K1, NIBAN2, HNRNPA1, ATP1A1, AKR1C3, TSEN2, ALDH3A1, POC5, ANP32B, AKR1B10, CLTA, RACK1, UQCRC1, EIF3M, RPSA, CD63, LONP1, SPTSSA, AKAP9, NDUFB9, RPP25, AKR1B1, AHSA1, HSPB1, OFD1, RPL8, SHMT2, SOX2, NDUFS2, BRI3, SLC1A5, PSMD7, TIMM50, SNRPB, KRT18, GPR17, CCT7, TUBB4B, WFDC2, ARHGDIA, AHCY, SRP9, RPS9, PRDX1, F2, PRDX3
Column: 646193.f1.xls-c_g1-Supplementary_Table_S1_A_list_of_genes_overrepresented_in_cancer_EST_libraries
Caption: A list of genes overrepresented in cancer EST libraries. We used two statistical filters for prediction of genes that are overexpressed accross all available cancer EST libraries without classifying them into types and subtypes. The name, the total number of cancer ESTs, the number of cancer ESTs, the total number of normal ESTs, the number of normal ESTs, and a brief description is provided for each gene

Genes (10): EEF1G, RPL3, FTH1, PKM, FTL, GAPDH, ACTG1, EEF1A1, RPLP0, HSP90AB1
Column: GRI2014-646193.nxml--Gene
Caption: (10 genes with the largest number of cancer EST libraries are shown in the **Table 1**)  Examples of genes overexpressed in cancer: ten genes with the largest number of EST librariesEEF1A1GAPDHACTG1FTH1EEF1GRPLP0HSP90AB1PKM2FTLRPL3

Paper: PMC4163292
